Paper: PMC7884719 (part 2 of 4)
Gene lists read by software from the paper's tables and supplementary files (Rummagene). Names were converted to human gene symbols, whatever the organism studied; row order is not kept.

Column: 41598_2021_83348_MOESM3_ESM.xlsx-male_port-RPS23
Caption: = positive sign, down in depression = negative sign is provided in Supplementary Table **1**  Supplementary Table 1
Genes (968): A2M, AASS, ABCB1, ABCB4, ABCC9, ABCD4, ABHD11, ABITRAM, ACP3, ACTA2, ACTR5, ACYP1, ADAM10, ADAM21, ADAMTSL1, ADARB2, ADCK2, ADIRF, ADORA3, AFF4, AFMID, AGAP1, AGFG2, AGGF1, AGTPBP1, AHCYL1, AHNAK, AIF1, AIMP1, AK9, AKAP1, AKAP14, AKAP8, ALAD, ALDH1L1, ALDH6A1, ALDH7A1, ALDOA, ALOX5AP, AMIGO3, ANAPC5, ANGEL1, ANGPT1, ANGPTL4, ANKRD13A, ANKRD18A, ANKRD35, ANKS1B, ANKZF1, ANP32A, ANXA5, AP5M1, APH1B, APLN, APLNR, APOD, AQP1, AQP12B, AR, ARAP2, ARHGAP32, ARID1B, ARLN, ARMCX4, ARRDC3, ARSB, ASCL1, ASS1, ATN1, ATOSA, ATP1A2, AURKAIP1, B2M, B3GLCT, BEST1, BEX2, BICD2, BIN1, BLOC1S6, BOK, BTBD9, BTF3, BTNL2, BUB1, C15orf40, C1QA, C1QB, C1QC, C1orf116, C5orf24, C9orf85, CA12, CACNG6, CAMLG, CAPG, CARD16, CARNS1, CASQ1, CAT, CAV2, CAVIN1, CBX4, CBX7, CCDC136, CCDC25, CCDC47, CCDC82, CCDC85A, CCDC91, CCL13, CCN4, CCNI, CCR9, CD109, CD22, CD46, CD53, CD55, CD74, CD81, CDC42EP1, CDC50A, CDK18, CDKN1B, CDYL, CELF1, CENPQ, CEP44, CEP57, CEP68, CERCAM, CETN3, CFH, CHCHD7, CHD1L, CHDH, CHRNA2, CHRNA3, CHST3, CIB1, CIRBP, CIZ1, CKB, CLDN16, CLEC11A, CLIP4, CLU, CLXN, CNBP, CNDP1, CNDP2, CNOT12, CNTN2, CNTN5, CNTNAP5, COCH, COG6, COL11A1, COL22A1, COL4A6, COL9A2, COPS9, CPA4, CPB1, CPPED1, CPSF1, CRABP1, CREB5, CREBL2, CRTC1, CRYAB, CRYZL1, CSRP1, CTBS, CTDSPL2, CTSH, CTSS, CTSZ, CWC27, CX3CR1, CXorf38, CYB5A, CYBB, CYFIP1, CYP20A1, CYTH4, DCLK3, DCP2, DDO, DDX5, DDX55, DEK, DELE1, DENND10, DENND5B, DERL1, DIS3, DMRT2, DMTN, DNAH1, DNAJC10, DNAJC12, DPH6, DPM1, DTWD1, DYNC1LI2, DYNLL2, DYNLRB1, DYNLT1, DYRK1A, ECE2, ECSCR, EDIL3, EEF1A1, EEF2, EFCAB14, EFHD1, EFNA1, EHD1, EID1, EID2B, EIF1, EIF1AX, EIF3E, EIF3L, EIF4B, EIF4E, EIF5, EMP2, ENO2, ENOSF1, ENPP1, ENPP4, ENTPD3, EPB41, EPB41L3, EPHX4, ERBB3, ERMN, ERP29, EXOSC6, EZR, FAM107A, FAM124A, FAM149B1, FAM170B, FAM222A, FAM3C, FANCB, FANCL, FAU, FBXL5, FCER1G, FCGR3B, FGD6, FGFR2, FGFR3, FGL2, FIS1, FKBP2, FLNB, FLT1, FOXO4, FOXP2, FPR1, FRA10AC1, FSIP2, FTH1, FTL, FUT8, G2E3, GAB2, GABARAPL1, GABARAPL2, GABPA, GADD45GIP1, GALNT12, GALNT15, GALNT6, GCA, GEMIN2, GIMAP4, GINS3, GK, GLDN, GLIPR1, GLYAT, GM2A, GMFG, GNE, GNRH2, GPIHBP1, GPNMB, GPR12, GPR137C, GPR146, GPR21, GPR34, GPR6, GPR62, GRAMD2B, GRHPR, GRM6, GSTCD, GSTM5, GSTP1, GTF2H5, GUCY1A1, GYG2, H1-0, H1-2, H2AC19, H2AC25, H2AC6, H2AJ, H2AZ1, H3-3A, H4C15, H4C4, HAVCR2, HBB, HES6, HEXIM2, HFM1, HHATL, HLA-A, HLA-B, HLA-C, HLA-DPB1, HLA-DRA, HLA-E, HLCS, HMGB1, HMGB2, HMGN1, HMGN2, HNRNPA1, HNRNPA3, HNRNPD, HNRNPDL, HOXB7, HPCAL1, HPS1, HS3ST3B1, HSD11B1, HSD17B3, HSF2BP, HTR1B, HUS1B, IFNAR1, IFT38, IGFBP4, IGFBP5, IGSF6, IKBIP, IKZF1, IL12A, ILF3, ING3, INSIG1, INTS1, IQCK, IQGAP1, IREB2, ISG15, ISOC1, ISY1, ITGA2, ITGAE, ITGB4, ITM2A, ITM2B, ITPKB, JAKMIP3, JPH1, KANK1, KANSL1L, KCNAB1, KCNH7, KCNH8, KCTD18, KCTD7, KDM6B, KDSR, KHSRP, KIAA0825, KIAA0930, KIAA1755, KIF1C, KIF25, KIF5B, KIF6, KIZ, KLF14, KLHDC1, KLHL24, KLHL27, KLHL32, KLHL41, KLK3, KLK6, KMT2D, KMT2E, KPNA5, KPNB1, KREMEN2, KRT10, KRT78, KRT84, KTN1, LACC1, LACTB2, LAMP2, LAPTM4A, LAPTM5, LCA5, LCA5L, LCE1E, LCP1, LDHD, LDLR, LGALS3, LITAF, LPAR1, LPAR5, LPCAT2, LRRC1, LRRC46, LRRCC1, LSM3, LSM8, LTAP1, LY6H, LY86, LZTS2, MACROD2, MAG, MAGEA11, MAGEE2, MAL, MAN2A1, MAOB, MAP1LC3B, MAP3K5, MAP7, MARCKSL1, MARF1, MCAM, MCCC2, MCF2L, MCM3AP, MEIS1, MEPE, METTL13, METTL25, MGAT5B, MGST3, MID2, MIGA1, MINDY2, MOBP, MOG, MORF4L1, MPP3, MR1, MRFAP1, MRI1, MRPL21, MRPL51, MRPL9, MRPS12, MRPS14, MRPS18B, MRPS18C, MRPS34, MS4A7, MSH4, MT-ND2, MT-ND6, MT1E, MT1F, MT1H, MT1M, MT2A, MT3, MT4, MTCL2, MTHFD2, MTNR1A, MTUS1, MVB12A, MX1, MYADML2, MYBBP1A, MYLK4, MYO18A, MYRF, NAA50, NADK2, NAGA, NAMPT, NAP1L1, NAPEPLD, NAV2, NBEAL2, NBPF1, NCF4, NDRG1, NDUFA1, NDUFB3, NDUFB7, NDUFB9, NDUFV1, NEFL, NEFM, NES, NET1, NFATC2IP, NFIX, NFYB, NHLRC2, NHSL1, NKTR, NKX6-3, NLRP13, NMD3, NMRAL1, NPEPPS, NPHP3, NPL, NPM1, NR1D1, NRG4, NSA2, NSG1, NSMCE4A, NUCKS1, NUDT18, NUDT2, NUDT6, NUMA1, NUP42, OASL, OGA, OGFOD3, OLFML3, OPALIN, OPN1SW, OR1G1, OR1Q1, OR3A1, OR3A3, OSGEP, OSGEPL1, OST4, OXTR, PAAF1, PACSIN2, PADI2, PAEP, PAF1, PALS1, PAQR6, PAX7, PAXBP1, PCED1A, PCGF6, PCMTD1, PCNP, PCNX3, PDCD4, PDE1C, PDE6B, PDE6D, PDPN, PDXK, PDZD9, PEA15, PEG10, PELO, PEX1, PEX13, PEX3, PEX6, PF4, PF4V1, PFDN2, PFDN5, PGAM5, PGD, PHACTR3, PHC2, PHKB, PHLDA3, PHOX2A, PHRF1, PIAS1, PIEZO2, PIGN, PIGV, PIP4K2A, PITPNM3, PKD1L2, PKHD1, PKIA, PKNOX1, PLA1A, PLA2G4C, PLAAT3, PLAAT4, PLAUR, PLEKHG3, PLEKHH1, PLLP, PLP1, PLPP2, PLPPR1, PMVK, PNKD, PNMA1, PNMA8A, POLH, POLR2J, POT1, POU4F1, PPBP, PPCDC, PPIE, PPP1R14A, PPWD1, PRDM16, PRDX1, PRDX5, PREPL, PREX1, PRG2, PRIMPOL, PRKAB2, PRODH2, PRR18, PRR5L, PRTFDC1, PRTG, PSD2, PSEN1, PSIP1, PSMB1, PSMB8, PSMD10, PSMG2, PTAFR, PTCHD4, PTGR1, PTMA, PTPDC1, PURA, PYGB, PZP, QDPR, QPRT, RAB7A, RAD9B, RANGAP1, RASA3, RASGEF1C, RASL11B, RASSF1, RBFOX3, RBM8A, RBP5, RBPJ, RCAN3, RCN1, RELL1, RFESD, RGL4, RGR, RGS10, RGS3, RHBDL2, RHOA, RHOBTB3, RHOQ, RIOX2, RIT2, RNASE6, RNASEL, RNF115, RNF146, RNF187, RNF32, ROPN1, ROR1, RORA, RPA1, RPAIN, RPL10A, RPL11, RPL14, RPL15, RPL19, RPL22, RPL24, RPL27, RPL3, RPL30, RPL31, RPL32, RPL34, RPL35, RPL35A, RPL36AL, RPL37, RPL37A, RPL38, RPL5, RPL6, RPL7, RPL8, RPL9, RPLP1, RPLP2, RPRD1A, RPS11, RPS14, RPS18, RPS19, RPS21, RPS24, RPS25, RPS27, RPS28, RPS3, RPS4X, RPS6, RPS6KA5, RPS7, RPS8, RRN3, RRP12, RSPO2, RTF2, RTP3, RYK, S100A1, S100A8, S100A9, S100B, SACK1F, SAMD11, SAR1B, SARAF, SART1, SAV1, SCD5, SCN2B, SDAD1, SDC4, SDHAF4, SELENOP, SEPTIN4, SERPINB1, SERPINC1, SETD1A, SETD9, SFN, SFR1, SFTPC, SGCD, SGK1, SGK3, SGTA, SH3BGRL, SH3PXD2A, SIRT2, SKIC8, SLC11A2, SLC13A3, SLC16A1, SLC1A7, SLC26A2, SLC2A1, SLC2A4RG, SLC35A3, SLC35D2, SLC35F5, SLC38A10, SLC39A14, SLC44A1, SLC44A2, SLC46A1, SLC5A4, SLC7A2, SLCO1A2, SLCO2B1, SMAD1, SMARCA2, SMARCA5, SMARCC1, SMOC1, SNCB, SNX2, SORBS3, SOWAHA, SOX10, SOX11, SOX6, SOX8, SP100, SPAG1, SPAM1, SPDL1, SPESP1, SPP1, SPP2, SPTBN1, SPTLC2, SRCAP, SRP14, SRP9, SRSF5, SSH1, SSH3, ST13, ST18, STAT5B, STAU2, STEAP1B, STK10, STMN4, STXBP3, SUGP1, SUN2, SUPT20H, SVIP, SYCP2, SYF2, SYN3, SYNM, SYTL3, SYTL4, TADA2A, TAF15, TAF6L, TARDBP, TAS2R39, TBC1D4, TBL2, TCEA1, TCEAL2, TCEAL3, TEX13B, TEX46, TGFB3, THAP6, THRA, TIA1, TIPE2, TLCD4, TLE5, TLR2, TMA7, TMC6, TMED1, TMEM107, TMEM123, TMEM125, TMEM144, TMEM14C, TMEM160, TMEM161B, TMEM182, TMEM245, TMEM254, TMEM63A, TMEM67, TMEM80, TNFRSF8, TNK2, TNNI3K, TOR1B, TPH2, TPM1, TPMT, TPPP, TPSAB1, TRAM1L1, TRAPPC6A, TRERF1, TRIM13, TRIM22, TRIR, TRMT1, TRMT112, TRMT5, TRNAU1AP, TRPM6, TRPV5, TSC22D4, TSPYL1, TSR3, TTC32, TTLL11, TUBA1C, TUBB1, TXNIP, TYROBP, UBC, UBQLN2, UBQLN4, ULK4, UNC13C, UNG, UPF1, UQCRB, UQCRQ, URI1, USP31, USP45, VAMP1, VASH2, VEGFB, VSIG4, VSTM2A, VWF, WBP2, WDFY2, WDR37, WDR91, WDSUB1, WFS1, WNK2, WWC2, XAF1, XPC, YPEL1, ZBED11, ZBTB4, ZC3H10, ZC3H7B, ZDHHC11B, ZDHHC2, ZEB2, ZFAND6, ZHX2, ZKSCAN1, ZNF160, ZNF230, ZNF25, ZNF274, ZNF287, ZNF333, ZNF334, ZNF418, ZNF442, ZNF506, ZNF514, ZNF550, ZNF562, ZNF585A, ZNF682, ZNF697, ZNF704, ZNG1F, ZRSR2, ZSCAN30, ZXDB, ZZZ3

Column: 41598_2021_83348_MOESM3_ESM.xlsx-male_port-EGR1
Caption: = positive sign, down in depression = negative sign is provided in Supplementary Table **1**  Supplementary Table 1
Genes (978): AAAS, AAK1, ABCB9, ABCC5, ABI1, ACADL, ACER3, ACSL4, ACVR1, ADAM11, ADAM22, ADAMTS3, ADAMTS5, ADAMTS8, ADAMTSL2, ADCY9, ADCYAP1, ADGRF1, ADM, ADRB1, AFF2, AGBL4, AGFG1, AHI1, AHRR, AJAP1, AK5, AKAP11, AKAP13, AKIRIN1, AKT1S1, ALDH1A2, ALLC, ANGPT2, ANKRD13B, ANKRD37, AP1G1, AP3M2, APC, APMAP, ARC, AREL1, ARHGAP10, ARHGAP20, ARHGAP21, ARHGAP36, ARHGEF3, ARID4A, ARK2N, ARL10, ARL15, ARL5B, ARPC5, ASAP1, ASNSD1, ASTN1, ATG10, ATG2B, ATG4D, ATL1, ATP1B3, ATP2A2, ATP2B2, ATP2C2, ATP6AP2, ATP6V1H, ATRN, ATXN3, AURKA, AZIN1, B3GALT2, B3GALT6, B3GNT3, BAG2, BAGE, BANP, BCAP29, BCL11B, BDNF, BEGAIN, BICDL1, BIRC2, BLTP3B, BMAL2, BMP2, BNIP3, BORCS6, BPNT2, BRAF, BRD4, BRINP1, BRINP2, BRWD1, BTN3A2, C1orf52, C6orf47, C6orf62, CAAP1, CACHD1, CACNA1C, CACNA2D1, CACNB1, CACNB2, CACTIN, CACUL1, CADM1, CADPS, CADPS2, CALHM2, CALN1, CALU, CAMK1D, CAMK2B, CAMSAP2, CAP1, CAPN15, CAPZA2, CARMIL2, CASD1, CASK, CCBE1, CCDC125, CCDC144A, CCDC181, CCDC93, CCK, CCND2, CCNT1, CCNY, CCT8, CD84, CD8A, CDC14A, CDC14B, CDC42BPA, CDH10, CDH11, CDK13, CDK15, CDKN2A, CDX2, CELF2, CELSR3, CENPI, CEP164, CEP57L1, CERS6, CES2, CFAP410, CFAP44, CFB, CFHR3, CH25H, CHD2, CHML, CHN1, CHORDC1, CHRNA10, CHRNE, CHST9, CIAO1, CIB2, CLCN3, CLDN1, CLEC4A, CLK1, CLSTN2, CLTC, CLYBL, CMAS, CMYA5, CNNM1, CNOT6L, CNTNAP2, COL12A1, COL3A1, COLEC11, COPB1, CORO2B, CPAP, CPLX2, CPNE4, CPXM2, CREM, CRH, CRYGS, CSAG2, CSDC2, CSMD2, CSN1S1, CSNK1G1, CSRNP3, CST5, CTNNAL1, CUL5, CXCL14, CYP3A5, CYRIA, CYSLTR1, DBF4B, DCAF12, DCX, DDAH1, DDHD1, DDX21, DDX27, DDX52, DERL3, DGKG, DGKZ, DHCR24, DHX8, DIO2, DIP2A, DIRAS2, DKK1, DLC1, DLGAP2, DLGAP4, DLL4, DLX2, DMXL2, DNAJB1, DNAJB5, DNAJC13, DNAJC27, DNAJC4, DNAL4, DNLZ, DOCK4, DOCK9, DPPA4, DRD5, DSCAM, DUSP1, DUSP4, DUSP5, DUSP6, DYNC1H1, DYNLL1, DYRK2, E2F3, ECPAS, EEIG2, EGR2, EGR4, EHD3, EIF4G2, ELANE, ELAVL2, ELAVL4, ELOVL4, ELOVL6, EMC1, EME2, EMSY, ENAH, ENC1, ENO1, ENSA, ENTPD4, EPB41L4B, EPCAM, EPHA10, EPHA4, EPHA5, EPHB2, EPOP, EPPK1, ERCC1, ERCC6L2, ERG28, ERP44, ETF1, ETNK1, ETS2, ETV5, EVI5L, EXOC4, EXOC6, FAABTP, FAAP100, FABP3, FADS2, FAM120AOS, FAM162B, FAM47E-STBD1, FBXL20, FBXO21, FBXO33, FBXW7, FCER2, FEZF2, FGF13, FGF14, FKBP11, FLRT1, FMNL1, FNDC3A, FOSL2, FREM3, FRMD6, FRZB, FSTL3, FUT9, FXN, FZD7, FZD9, GABRA1, GABRA2, GABRA5, GABRB3, GAD2, GALNT1, GALNT11, GALNT3, GALNT9, GATC, GET1, GFER, GFOD1, GFRA1, GFRA2, GHSR, GID4, GNG2, GNG4, GOLGA3, GOLGB1, GPD2, GPR158, GPR22, GPR26, GPR3, GPR45, GPR83, GPR85, GRIA2, GRIA3, GRIN2A, GRIN2B, GRK5, GRM2, GUF1, H2AC8, H3C6, HAGHL, HAPSTR1, HAUS7, HBS1L, HELZ, HES1, HES5, HIVEP2, HLA-DQB2, HMBOX1, HMGCR, HMGCS1, HNMT, HOMER1, HOMER2, HOOK1, HPD, HS3ST2, HS3ST4, HSD17B12, HSD17B6, HSPA12A, HSPA4, HSPA9, HSPB3, HSPB6, HSPH1, HTR2A, HTR2C, HTR7, IARS1, ICMT, IGDCC3, IGF1, IGFBP3, IGFBP7, IL12RB2, ILDR2, INTS6, IRF2BP2, IRF4, ITGA3, ITGA4, ITGA8, ITGA9, JAK1, JRKL, JUNB, KALRN, KAZN, KBTBD2, KCNA1, KCNB1, KCNB2, KCNC2, KCND3, KCNG3, KCNJ15, KCNJ6, KCNK1, KCNK7, KCNMA1, KCNMB3, KCNN2, KCNQ2, KCNQ3, KCNS3, KCNT2, KCNV1, KCTD1, KCTD16, KHDRBS3, KIAA1549, KIAA1549L, KIF1B, KIF21A, KIF5C, KIFAP3, KIT, KITLG, KLF12, KLF9, KLHL10, KLHL11, KLHL2, KLHL23, KLHL31, KMT2B, KPNA2, KRT17, L1TD1, LAMA4, LARP4, LDB2, LDHC, LGALS8, LGI1, LIG4, LIN37, LMBRD2, LMNB2, LMO4, LMX1A, LNPEP, LNPK, LOC102724197, LONRF2, LRCH1, LRCH3, LRFN4, LRP1B, LRP8, LRPPRC, LRRC3B, LRRC75B, LRRFIP1, LRRTM2, LSMEM1, MACF1, MAFG, MAGI3, MAL2, MAP1B, MAP2K4, MAP3K12, MAP3K13, MAP4K3, MAPK11, MAPK4, MARK1, MARK2, MAST4, MATR3, MBD1, MBOAT2, MBOAT7, MCPH1, MECOM, MECP2, MED13, MED20, MED31, MEDAG, MEGF9, MEIOC, MEIS3, MFSD12, MICAL2, MICOS10-NBL1, MIGA2, MLX, MMAB, MMADHC, MMD, MMP16, MOB2, MOB3A, MON1A, MOSPD1, MRO, MROH1, MRPL28, MRTFA, MSANTD2, MSI2, MTERF1, MTHFR, MTMR3, MTMR9, MTPN, MTX2, MYL5, MYO19, MYO1B, MYRFL, NAA80, NAB2, NAPG, NAV1, NAV3, NBEA, NBN, NCALD, NCAM2, NCOA5, NCR3LG1, NDC1, NDFIP2, NDUFAF4, NDUFS1, NECTIN1, NEDD4L, NELL1, NELL2, NETO1, NETO2, NEU3, NEUROD6, NF1, NF2, NFAT5, NHS, NIN, NIPA2, NKAPL, NNAT, NOL6, NOS1AP, NPAS4, NPFFR2, NPHP4, NPIPB15, NPR3, NPTN, NPTX2, NR3C1, NR4A1, NR4A2, NR4A3, NRCAM, NRF1, NRN1, NRP1, NRXN1, NRXN2, NT5E, NTRK3, NUAK1, NUDT16, NUDT4, NUFIP2, NUP188, NUP58, OCA2, OLFM1, OLFM3, OLFML2B, ONECUT2, OPCML, OSBPL3, OSBPL6, OSBPL8, PACRGL, PAK1IP1, PAK3, PAK6, PCDH11Y, PCDH17, PCDHB4, PCSK1, PCSK2, PDE4A, PDE4D, PDGFRA, PDHX, PDK3, PDP1, PDS5B, PDXDC1, PDZRN4, PER2, PEX14, PGAP1, PGAP3, PGM2L1, PHACTR2, PHF20L1, PHF24, PHF8, PHLDB2, PHLDB3, PIK3CA, PLA2G5, PLCG2, PLK2, PLXNA1, PLXNA2, PLXNA4, POGLUT1, POGZ, POLR3B, POSTN, POU2F2, POU3F1, PPARGC1B, PPEF1, PPP1R10, PPP1R3C, PRDM8, PRICKLE1, PRICKLE2, PRKAG2, PRKCA, PRKCE, PRKD2, PRKDC, PRPH2, PSD3, PSEN2, PSMA4, PSMA5, PSMC1, PTCHD1, PTEN, PTGER3, PTGS2, PTN, PTPN1, PTPN2, PTPRA, PTPRE, PTPRO, PTPRT, PURG, PVR, PWWP3B, PXDN, PXMP4, R3HDM2, RAB15, RAB22A, RAB3B, RAB3C, RAB3D, RAB3GAP2, RAB6A, RAB8B, RABEP2, RAD18, RALGPS2, RANBP3, RANBP6, RAP2A, RAPGEF2, RAPH1, RARB, RASAL2, RBFOX2, RBM15B, RBM17, RELN, RFK, RGL1, RGS17, RGS2, RGS4, RHBDD2, RHEB, RHOJ, RIMBP2, RND3, RNF139, RNF145, RNF150, RNF2, RNF24, ROCK2, RPA4, RPL7L1, RTF1, RUNX3, RXFP1, RYBP, RYR2, SACS, SAMD9, SAMTOR, SARM1, SBK1, SCG2, SCN2A, SCN3B, SCN8A, SCN9A, SCNN1A, SEC14L2, SEL1L, SEL1L3, SEMA5A, SERPINB8, SERPINF1, SERPINF2, SERTAD4, SETBP1, SETD5, SEZ6L, SFI1, SFSWAP, SGIP1, SH3BP5L, SH3RF1, SHANK2, SHISA6, SHMT2, SIK1, SIPA1L3, SIRPA, SIRT5, SKIL, SLAMF7, SLC16A7, SLC1A1, SLC24A1, SLC25A16, SLC2A13, SLC2A3, SLC30A9, SLC35F1, SLC38A1, SLC38A2, SLC38A7, SLC39A10, SLC4A4, SLC4A8, SLC6A17, SLC6A3, SLC7A14, SLC7A6, SLC7A8, SLC9A6, SLCO4C1, SLFN5, SLITRK6, SMAD2, SMAD3, SMIM43, SMYD2, SNAI2, SNAP25, SNAPC4, SNCA, SNRK, SNTB2, SNX10, SORBS2, SORT1, SOS1, SPATA19, SPATA2L, SPATA7, SPATS2, SPCS3, SPEF2, SPEN, SPPL3, SPRED1, SPRED2, SPRN, SPRY1, SPRY2, SPRY3, SPRY4, SQLE, SRGAP3, SRPRB, SRRM4, SSBP4, SST, SSTR2, ST3GAL2, ST8SIA2, ST8SIA3, ST8SIA4, STAC3, STIMATE, STK17A, STK32A, STK4, STK40, STRIP2, STXBP5L, SULF1, SULF2, SV2B, SYNCRIP, SYNJ1, SYNPO2, SYP, SYT12, SYT17, SYT4, TAC1, TAF10, TAF1B, TAFA1, TAMALIN, TAOK1, TBC1D13, TBC1D22B, TBL1XR1, TBPL1, TCERG1L, TCF20, TCTN2, TENM3, TENT5C, TET3, TEX12, TFG, THY1, TIMM13, TIMM17A, TLE3, TLN2, TLNRD1, TM2D2, TM7SF3, TM9SF2, TMC5, TMEM120B, TMEM150C, TMEM151B, TMEM158, TMEM178B, TMEM33, TMEM38A, TMEM74B, TMEM9B, TMF1, TMSB4Y, TNFAIP1, TNIK, TNR, TNRC18, TNS2, TNS3, TOGARAM2, TOP2B, TOP3A, TOP6BL, TOX4, TP53BP1, TPP2, TRAF3, TRAK1, TRHDE, TRIB1, TRIB2, TRIM11, TRIM36, TRIM9, TRMT9B, TRPM8, TSPAN13, TSSK2, TSTD1, TTC17, TTC19, TTC9B, TUB, TUG1, TUSC3, TWF1, UBAP1L, UBASH3B, UBE2C, UBE2D3, UBE2Q1, UBE2QL1, UBE3A, UBN2, UBR4, UBXN2B, UFM1, UHMK1, ULBP2, USP21, USP9X, VASH1, VCAN, VCPIP1, VCX2, VDAC1, VGF, VPS13D, VPS16, VPS8, VSTM2L, VTI1A, VXN, WARS2, WDFY3, WFDC1, WIF1, WTIP, XKR4, XRN2, XYLT1, YRDC, YY1, ZBTB18, ZBTB21, ZBTB46, ZDHHC13, ZDHHC21, ZDHHC23, ZDHHC5, ZFC3H1, ZFP1, ZFP14, ZFP3, ZFP69, ZFTA, ZKSCAN2, ZMPSTE24, ZMYND8, ZNF114, ZNF121, ZNF174, ZNF184, ZNF189, ZNF197, ZNF219, ZNF341, ZNF362, ZNF493, ZNF500, ZNF518B, ZNF540, ZNF544, ZNF568, ZNF589, ZNF597, ZNF618, ZNF654, ZNF804B, ZNF81, ZNF831, ZNF84, ZNF891, ZXDC, ZYG11B

Column: 41598_2021_83348_MOESM3_ESM.xlsx-male_port-EGR1_1
Caption: = positive sign, down in depression = negative sign is provided in Supplementary Table **1**  Supplementary Table 1
Genes (974): A2M, AAK1, ABHD11, ABITRAM, ACADL, ACER3, ACP3, ACSL4, ACTA2, ACTR5, ACVR1, ADAM10, ADAM11, ADAM21, ADAM22, ADAMTS3, ADAMTS5, ADAMTS8, ADARB2, ADCY9, ADCYAP1, ADGRF1, ADM, ADORA3, ADRB1, AFF2, AFF4, AFMID, AGAP1, AGBL4, AGFG1, AGTPBP1, AHCYL1, AHI1, AIMP1, AJAP1, AKAP1, AKAP11, AKAP13, AKIRIN1, ALDH1L1, ALDH6A1, ALLC, ALOX5AP, ANGEL1, ANGPTL4, ANKRD18A, ANKRD37, ANKZF1, ANP32A, ANXA5, AP5M1, APC, APH1B, APLNR, APMAP, APOD, ARAP2, ARC, ARHGAP10, ARHGAP20, ARHGAP21, ARHGEF3, ARL10, ARL5B, ARLN, ASAP1, ASNSD1, ATG2B, ATL1, ATN1, ATP1B3, ATP2A2, ATP2B2, ATP2C2, ATP6V1H, ATXN3, AURKA, AURKAIP1, AZIN1, B2M, B3GALT2, B3GALT6, B3GLCT, BAG2, BCAP29, BCL11B, BDNF, BEGAIN, BEST1, BEX2, BICDL1, BLTP3B, BMP2, BOK, BORCS6, BRINP2, BRWD1, C15orf40, C1QA, C1QB, C1orf116, C5orf24, C6orf47, C6orf62, CA12, CAAP1, CACNB1, CACNB2, CACNG6, CACTIN, CADM1, CADPS, CADPS2, CALU, CAMK1D, CAP1, CAPG, CAPN15, CARNS1, CASQ1, CAT, CBX4, CBX7, CCBE1, CCDC144A, CCDC181, CCDC25, CCDC82, CCDC91, CCK, CCND2, CCNT1, CCT8, CD109, CD22, CD46, CD84, CD8A, CDC14A, CDC14B, CDH10, CDK13, CDK18, CDKN1B, CDX2, CDYL, CELF2, CELSR3, CEP57L1, CERCAM, CERS6, CES2, CETN3, CFAP410, CFAP44, CH25H, CHD2, CHDH, CHRNA3, CHRNE, CHST9, CIB2, CIRBP, CKB, CLDN1, CLDN16, CLEC11A, CLIP4, CLSTN2, CLTC, CMAS, CMYA5, CNBP, CNDP1, CNDP2, CNOT6L, CNTN2, CNTN5, COCH, COL12A1, COPB1, COPS9, CPLX2, CPNE4, CPPED1, CPSF1, CRH, CRYAB, CRYGS, CSDC2, CSMD2, CSNK1G1, CST5, CTDSPL2, CUL5, CWC27, CX3CR1, CXCL14, CYB5A, CYP20A1, CYP3A5, DBF4B, DCAF12, DCP2, DDX52, DDX55, DEK, DELE1, DENND5B, DERL3, DHCR24, DHX8, DIRAS2, DIS3, DLC1, DLGAP4, DMRT2, DMTN, DMXL2, DNAJB1, DNAJB5, DNAJC27, DNAJC4, DOCK4, DSCAM, DUSP1, DUSP4, DUSP5, DUSP6, DYNC1H1, DYNLL1, DYRK2, E2F3, ECE2, ECPAS, ECSCR, EDIL3, EEF1A1, EFCAB14, EGR2, EGR4, EIF3E, EIF3L, ELAVL2, ELAVL4, EMC1, EME2, EMSY, ENAH, ENC1, ENO2, ENOSF1, ENPP1, ENTPD4, EPB41L3, EPHA5, EPHB2, EPHX4, ERCC6L2, ERP44, ETF1, ETS2, ETV5, EXOC4, EXOC6, EXOSC6, EZR, FABP3, FADS2, FAM107A, FAM120AOS, FAM124A, FAM170B, FANCB, FAU, FBXL5, FBXO21, FBXO33, FCER1G, FEZF2, FGD6, FGF13, FGF14, FGL2, FKBP11, FKBP2, FLNB, FLRT1, FNDC3A, FOSL2, FOXO4, FOXP2, FPR1, FRA10AC1, FREM3, FRZB, FSIP2, FTH1, FTL, FUT8, FUT9, FZD9, G2E3, GAB2, GABRA1, GABRA2, GAD2, GADD45GIP1, GALNT15, GALNT9, GATC, GCA, GET1, GFOD1, GHSR, GIMAP4, GINS3, GLDN, GLIPR1, GLYAT, GM2A, GNG2, GNG4, GPD2, GPNMB, GPR137C, GPR158, GPR21, GPR3, GPR34, GPR45, GPR6, GPR83, GRIA3, GRIN2A, GRIN2B, GSTM5, GTF2H5, GUF1, GYG2, H1-0, H1-2, H2AC19, H2AC8, H2AJ, H3C6, HAVCR2, HBB, HELZ, HES1, HES5, HFM1, HHATL, HIVEP2, HLA-A, HLA-B, HLA-DPB1, HLA-DRA, HLA-E, HLCS, HMBOX1, HMGB1, HMGB2, HMGCS1, HMGN1, HMGN2, HNRNPD, HNRNPDL, HOMER1, HOMER2, HPCAL1, HS3ST2, HS3ST4, HSD11B1, HSD17B12, HSD17B6, HSPA4, HTR2A, HTR7, HUS1B, IARS1, ICMT, IFNAR1, IFT38, IGF1, IGFBP3, IGFBP5, IGFBP7, IGSF6, IKBIP, IL12A, IL12RB2, IQGAP1, ISG15, ISY1, ITGA2, ITGA4, ITGA8, ITGA9, ITPKB, JAK1, JAKMIP3, JPH1, KCNA1, KCNB1, KCNB2, KCNH7, KCNH8, KCNK1, KCNMA1, KCNQ3, KCNV1, KCTD1, KCTD16, KDM6B, KHSRP, KIAA0825, KIAA1549, KIAA1549L, KIAA1755, KIF1B, KIF21A, KIF25, KIF5C, KIF6, KIFAP3, KIT, KITLG, KLF12, KLHDC1, KLHL11, KLHL2, KLHL31, KLHL32, KMT2B, KPNB1, LAMA4, LAMP2, LCE1E, LCP1, LDHC, LGI1, LIG4, LMBRD2, LMO4, LNPEP, LNPK, LONRF2, LPAR1, LPAR5, LPCAT2, LRCH1, LRCH3, LRFN4, LRPPRC, LRRC1, LRRFIP1, LRRTM2, LSM3, LSMEM1, LTAP1, LY86, MACF1, MACROD2, MAFG, MAGEA11, MAL2, MAN2A1, MAP2K4, MAP7, MAPK4, MARCKSL1, MARK1, MAST4, MATR3, MBOAT7, MCAM, MCF2L, MEGF9, MEIS1, METTL25, MGAT5B, MICAL2, MIGA1, MINDY2, MLX, MMADHC, MMD, MMP16, MOB3A, MOBP, MOG, MON1A, MOSPD1, MR1, MRO, MROH1, MRPL21, MRPL51, MRPS18C, MS4A7, MT-ND2, MT-ND6, MT1E, MT1F, MT1M, MT2A, MT3, MT4, MTCL2, MTHFR, MTMR9, MYADML2, MYO18A, MYO19, NAGA, NAP1L1, NAPEPLD, NBPF1, NCALD, NCAM2, NCOA5, NCR3LG1, NDRG1, NDUFA1, NDUFAF4, NDUFB9, NECTIN1, NEDD4L, NELL1, NELL2, NES, NET1, NETO1, NEUROD6, NFAT5, NFATC2IP, NHS, NKAPL, NKTR, NKX6-3, NOL6, NOS1AP, NPAS4, NPHP4, NPIPB15, NPM1, NPTX2, NR1D1, NR3C1, NR4A1, NR4A2, NR4A3, NRCAM, NRG4, NRP1, NRXN2, NSG1, NSMCE4A, NT5E, NUAK1, NUCKS1, NUDT2, NUFIP2, NUMA1, NUP188, NUP58, OASL, OGA, OLFM1, OLFM3, OPALIN, OPCML, OPN1SW, OR1G1, OR1Q1, OSBPL8, OSGEP, OSGEPL1, PADI2, PAEP, PAF1, PAK1IP1, PAK3, PALS1, PAXBP1, PCDH11Y, PCED1A, PCMTD1, PCNP, PCSK1, PDCD4, PDE1C, PDE4A, PDE6B, PDE6D, PDK3, PDP1, PDPN, PDS5B, PDXDC1, PDZD9, PEA15, PEG10, PER2, PEX1, PF4, PF4V1, PFDN2, PFDN5, PGAP1, PGM2L1, PHACTR3, PHC2, PHF20L1, PHF24, PHKB, PHLDB3, PIAS1, PIGN, PKD1L2, PKHD1, PKIA, PLA1A, PLA2G4C, PLA2G5, PLAAT3, PLAUR, PLEKHH1, PLK2, PLLP, PLXNA2, PLXNA4, POGLUT1, POLH, POSTN, POU3F1, PPARGC1B, PPBP, PPCDC, PPP1R10, PPP1R3C, PPWD1, PRDX5, PRICKLE1, PRICKLE2, PRKAB2, PRKCE, PRKD2, PRPH2, PRR18, PSD2, PSD3, PSEN1, PSEN2, PSIP1, PSMA4, PSMA5, PSMG2, PTCHD1, PTGER3, PTGR1, PTGS2, PTPDC1, PTPN1, PTPRA, PTPRE, PVR, PWWP3B, PXDN, QDPR, QPRT, R3HDM2, RAB15, RAB22A, RAB3C, RAB3D, RAB3GAP2, RAB7A, RAP2A, RAPGEF2, RAPH1, RCAN3, RCN1, RELN, RGS10, RGS4, RHOA, RHOBTB3, RHOJ, RHOQ, RIOX2, RNASE6, RND3, RNF139, RNF146, RNF150, RNF187, RNF2, ROCK2, RPA1, RPL10A, RPL11, RPL14, RPL15, RPL19, RPL24, RPL27, RPL34, RPL35, RPL35A, RPL37, RPL38, RPL5, RPL7, RPLP1, RPLP2, RPS11, RPS14, RPS18, RPS19, RPS21, RPS23, RPS24, RPS25, RPS3, RPS4X, RPS6, RPS6KA5, RPS8, RRN3, RUNX3, RXFP1, RYR2, S100A1, S100A9, S100B, SART1, SBK1, SCD5, SCN2A, SCN3B, SDAD1, SDC4, SEC14L2, SEL1L3, SEMA5A, SEPTIN4, SERPINB1, SERPINB8, SERPINF1, SERTAD4, SETBP1, SETD1A, SETD5, SETD9, SEZ6L, SFI1, SFSWAP, SGCD, SGIP1, SGK3, SH3BGRL, SH3BP5L, SH3PXD2A, SH3RF1, SHANK2, SHISA6, SIK1, SIPA1L3, SIRT5, SKIC8, SKIL, SLAMF7, SLC13A3, SLC16A1, SLC24A1, SLC25A16, SLC26A2, SLC2A1, SLC2A13, SLC2A3, SLC30A9, SLC44A1, SLC4A8, SLC5A4, SLC6A3, SLC7A14, SLC7A6, SLFN5, SMAD3, SMIM43, SMOC1, SMYD2, SNTB2, SNX10, SORBS2, SORBS3, SOX6, SPAM1, SPATA7, SPCS3, SPEF2, SPEN, SPP1, SPP2, SPPL3, SPRED1, SPRED2, SPRY1, SPRY2, SPRY3, SPRY4, SPTBN1, SPTLC2, SRGAP3, SRP14, SRP9, SRRM4, SST, SSTR2, ST13, ST18, ST8SIA3, STAT5B, STIMATE, STK17A, STK40, STRIP2, STXBP5L, SV2B, SVIP, SYF2, SYN3, SYNCRIP, SYNJ1, SYNM, SYNPO2, SYP, SYT17, SYT4, SYTL4, TAF10, TAF15, TAF1B, TAFA1, TAMALIN, TARDBP, TAS2R39, TBC1D4, TCEAL2, TCEAL3, TCERG1L, TCTN2, TENM3, TENT5C, TEX46, TFG, THAP6, THY1, TIA1, TLE3, TLNRD1, TMC5, TMED1, TMEM107, TMEM120B, TMEM123, TMEM144, TMEM150C, TMEM178B, TMEM245, TMEM254, TMEM33, TMEM63A, TMEM80, TMSB4Y, TNS3, TOP2B, TOX4, TP53BP1, TPH2, TPM1, TPPP, TRERF1, TRHDE, TRIB1, TRIB2, TRIM13, TRIM36, TRIM9, TRMT1, TRMT112, TRMT5, TRNAU1AP, TRPM8, TSSK2, TTC17, TTC9B, TTLL11, TUBA1C, TUBB1, TUG1, TYROBP, UBC, UBE2C, UBE2QL1, UBE3A, UBN2, UBQLN2, ULK4, UNC13C, UNG, URI1, USP31, USP45, USP9X, VASH1, VASH2, VCPIP1, VCX2, VDAC1, VGF, VPS13D, VPS16, VSIG4, VSTM2L, VTI1A, VWF, VXN, WFS1, WIF1, WNK2, XPC, YY1, ZBED11, ZBTB18, ZBTB4, ZBTB46, ZC3H10, ZC3H7B, ZDHHC11B, ZDHHC13, ZDHHC23, ZEB2, ZFP1, ZHX2, ZKSCAN1, ZMYND8, ZNF114, ZNF160, ZNF184, ZNF189, ZNF25, ZNF274, ZNF333, ZNF500, ZNF514, ZNF518B, ZNF540, ZNF544, ZNF550, ZNF568, ZNF585A, ZNF654, ZNF697, ZNF704, ZNF804B, ZNF831, ZNG1F, ZXDB, ZXDC, ZYG11B
